Paper: PMC8703881
Source: Rummagene, which extracts columns of genes from supplementary tables. Genes are given as human symbols even where the study used another organism, and not in the table's order.

Column: micromachines-12-01495.nxml--Cutting; micromachines-12-01495.nxml--Cutting_Condition
Caption: with the novel MUCT model. The relative error listed in the fifth column of **Table 5**  The cutting force prediction error of different modelsC1C2C3C4C5C6C7C8C9Average of C1–C9
Genes (7): C6, C2, C3, C9, C5, C7, C4A
